Source: Rummagene, which extracts columns of genes from supplementary tables. Genes are given as human symbols even where the study used another organism, and not in the table's order.

Genes (16): DCP2 ACOT8 ZDHHC6 CSPG4 PFKL PCBD1 STIM1 TOR1AIP2 CDCA8 SBF1 TSC2 ZNF93 CENPN SETMAR H4C5 METAP1D
Column: NIHMS1877580-supplement-8.xlsx-Sheet1-Gene_Symbol
Caption: CH and NHW samples, ranging from 51 to 2715 genes in size (Fig. 4A; **Table S7**)

Genes (85): TREM2 BCKDK HLA-DRB1 IQCK TMEM106B KLF16 ADAM17 ADAM10 ANKH WWOX FBXL7 UMAD1 BLNK TSPAN14 FERMT2 CR1 APOE LILRB2 RIN3 SORL1 MME SORT1 SIGLEC11 SEC61G ICA1 RASGEF1C CTSB CD33 FOXF1 CLU OARD1 SLC24A4 CTSH ANK3 CASS4 TPCN1 SCIMP PRKD3 PLEKHA1 EPHA1 MEF2C ACE GRN PLCG2 PRDM7 INPP5D CELF1 TSPOAP1 BIN1 IL34 NCK2 ZCWPW1 TNIP1 IGH UNC5C JAZF1 ABCA1 ABI3 RHOH MAPT WDR81 SHARPIN SNX1 CD2AP CLNK MAF IDUA APH1B MS4A6A PTK2B APP COX7C ECHDC3 HS3ST5 EPDR1 ADAMTS1 SPPL2A NDUFAF6 RBCK1 SLC2A4RG MYO15A DOC2A ABCA7 WDR12 PICALM
Column: NIHMS1877580-supplement-7.xlsx-LOAD_genes-GENE
Caption: of effect in both Mayo and ROS/MAP (top 10 over- and under-expressed shown in **Table S6**)

Genes (8): RIN3 MINDY2 KAT8 EED SPI1 WNT3 HS3ST1 SPDYE3
Column: NIHMS1877580-supplement-7.xlsx-LOAD_genes-ALT
Caption: of effect in both Mayo and ROS/MAP (top 10 over- and under-expressed shown in **Table S6**)

Genes (625): TNS1 CREBBP HNRNPF ZNF789 ADGRD1 PLXNB1 AEBP1 S1PR3 RESF1 DDX25 GPS2 RAB3IL1 GFAP ITFG1 CAPN2 RFFL CRB2 DSE PPIP5K2 BRWD1 ZFHX3 TRIP6 ADAM11 CEP83 MRPS9 PLCG1 MTCL2 PRKD3 BEX2 ZFP36L2 SLC39A11 TBC1D5 SMIM10L2B DENND2A FNDC3B PMS1 CSF1 SLC38A2 SMAD4 DEK NBPF10 HVCN1 ENDOV TRIM9 WWC3 FBXO16 ADGRG1 ARSG CYB561A3 QDPR INPPL1 NFKBIA TMX1 TRIM13 ARHGEF40 CD44 CHCHD6 PDHX TIMM17B MICALL1 GPER1 METTL16 STXBP5L S100A4 TAF1D RBM17 UNC79 UBAP1 NUBP1 KIF9 TGFBI KIF13B ADAMTS2 SYNM GARIN5A CEP104 TLR5 MAP3K13 SPIRE1 SPHK1 KLHL6 DDHD1 ZNRD2 CACNA2D1 MTSS2 CASC3 FMNL2 MTMR10 LPP TRANK1 ETV4 FOXJ1 GRIK2 POLD1 TMEM67 RAB9A DHX32 ZNF529 SP1 SMC1A TCERG1 BBOF1 POLA1 CLEC5A GNA12 DMXL2 KCTD13 TMSB4X STAG2 AGBL1 MYH9 NDUFB5 IAH1 CAB39L SSC5D FAM174A PLXNC1 ZNF138 EGF ANLN PPDPF RAPGEF1 SZRD1 PNRC1 PHEX SPP1 ZNF706 SSBP1 MSR1 ARV1 ASXL1 CD99 ZSCAN2 MAPRE1 MRAS KRABD5 GNG12 DUSP6 MRGPRF TGFBR2 TFDP2 NUPR1 RASL12 PAK4 ARF5 GOLM1 ANKS1B COPS7A DTNA FREM2 SGCE FAM89A BARD1 CGNL1 NPNT ZNF215 G3BP1 KANK2 SKI DRG1 ARSI HIGD1B TATDN3 PURA ODF2L GJA1 DNAJC1 LETMD1 MAN2B1 COG1 MTF1 PIM2 TMEM223 DLC1 GTPBP10 ZC3H18 MICOS13 TAMALIN ORC6 CHST6 CPQ SETD2 ADAM12 GSTA4 EMC4 PATL1 FBXL7 PDE5A AZIN2 SLC20A1 MAML2 HS6ST2 PML NAV3 LCA5 LIN7B GRTP1 LRATD2 DUSP16 SLC25A26 CMTM4 DNAJC24 SFT2D2 VEZF1 CRK PELI2 ZNF540 WFS1 PGCKA1 RNF130 KCNE4 NDE1 IFT25 GPR108 TNC NEDD4 PFKFB3 ASPHD1 RGMA GPR3 LARP7 EGLN1 COBL POGK STAG1 HSPA2 PPP1R2 DRAM1 MARCHF3 ZBTB34 RPL15 GPHN MITF WBP1L HECTD2 PARD3B PRR13 RHOQ DOCK6 PLEC ARAP1 GCC1 GOLT1B FBXO2 SRRT GYPC INTS12 HACE1 RAF1 TBP ZNF618 CRTAP UNC5B ADCYAP1 TARBP1 TOP1MT USP47 COX18 PLOD2 SPCS1 CHLSN RUFY2 ADRA1A SKP1 KLHDC9 IQCK SEC22A PSMB2 RDH10 RAB13 MTMR3 FBXO8 KCNJ10 SH2D5 FYCO1 TBC1D24 CPM ME3 DENND11 ARL6IP6 SEMA4G STAT3 NDUFV1 SPATA2L BDH2 CREBL2 PLEKHM1 PHYHD1 TM2D1 CHCHD7 PTPN21 TBL1X CEP41 CENPO ADCY8 ARHGEF10L ST6GALNAC3 R3HDM2 DPY19L2 RUSF1 MYBPC1 RNF40 VEZT ZCCHC14 NFKB1 SCOC FKBP3 GSS NFATC2 MLEC MPV17 LTBP1 TRAPPC6A PLEKHA4 CCS EGR3 LRIG3 SWAP70 TAB2 PDPN EP300 DTX1 KHDRBS1 GSPT1 MT2A ARMC3 CASP6 AIG1 RASSF8 PSPC1 DZANK1 LDLRAD3 TRIM5 PLPP1 EMP3 ZNF169 DYNC2LI1 PADI2 ZNF69 ANO6 LSM5 EXOSC7 RELL1 BACE2 ANKHD1-EIF4EBP3 LRTM2 NFIA SGPL1 NDUFA10 BDH1 SPRYD7 MICU3 VRK1 SLC25A16 CALD1 TBC1D9B FYN CCDC149 CNOT6 DPYSL3 RAB29 ZSCAN21 DUSP4 WSCD1 NUP98 FANCC GAREM2 NEK10 ZDHHC23 GALNT10 ALDH5A1 XRN2 CHPT1 MAP7D3 SOAT1 TDRKH RANBP3L N4BP2L1 HMBOX1 MID1IP1 FLII NFATC4 CNKSR3 CAPRIN2 N4BP1 CTR9 SEC14L1 FMO2 PLCE1 SPRED3 TAF8 NIPSNAP1 ASXL2 FARSB ZNF875 AK4 NHP2 GABPB1 ST3GAL3 IGFBP5 TRIP10 WWTR1 ORC3 TBC1D1 APLNR ACTR6 TRIM47 FAM162A PLIN3 AP4B1 KRCC1 MSRB3 BPHL CES4A ITGA5 CSRP1 ZNF621 ANKRD45 SMIM10L2A CLDN15 RANBP1 PGF SLC22A23 ERLEC1 ATP11C HPRT1 GALNT11 MECR ZBTB40 DLEC1 BMPR1A SAMD4A PRCP MSH2 GARNL3 PFKP ZNF438 CTCF TMEM184B KLF7 PRKX NUDT21 YES1 C5orf22 PPP1CC SRSF4 BEX4 SUB1 ROBO2 PIK3R5 PIRT ZNFX1 CCDC160 GPC4 SEZ6 PLXDC2 ZNF609 OCIAD1 PPEF1 LCAT CXCR4 ICA1 EGR4 NUDT2 SFRP2 TRIM56 ADGRA1 PDGFRB ENAH HEBP2 LYRM7 RALBP1 BMP2K SEPTIN8 PDE4DIP MFHAS1 SGK1 PGAP1 RNFT2 LRRC7 NCR3LG1 RHBDF1 DLG5 BRD10 NRSN2 KTN1 LIAS PPM1D NDUFA5 MAP2K3 TMED5 NCOA1 ABTB2 FOXN3 ZBBX GYG2 NIT1 PLEKHF1 VGLL4 KCNF1 JADE3 SVOP SLC25A18 CDK18 IRAK2 EML6 CHI3L2 STXBP6 SPON2 GIGYF2 SCRIB ATF7IP2 TK2 SPG21 TSR2 RUFY1 ANGPT2 BDNF AP1S1 SLC6A9 VIM ATR SNX7 KIF1B UBE2V2 TGFB1 SLC25A40 ZNF143 PTTG1IP UIMC1 MRPS25 BAZ1B SALL2 CHUK RNF216 TASP1 CFAP221 TFIP11 TNIP1 SLC44A5 EIF3K IMMP2L LRP2BP CSTF3 KMO CD58 DCAF16 TMEM107 AKAP19 ABCC4 AMN1 ACADSB AIFM3 ITGB1 RAB32 CCL2 MEIS3 EMD ZNF334 C2CD5 GDAP1 PLXNB2 ITPKB TUBG2 MYOF GEM A2ML1 LAMC1 TRPC1 GRIK1 B3GALNT1 ZNF592 FKTN ACTR10 CHD4 BBS9 ZRANB3 FAT1 ARHGEF6 CBX5 CLN8 CHST3 ABCA5 DDX23 TAPT1 CINP MDGA1 ICA1L SUN2 PPP4R3A ZNF652 MARCHF8 PRKG1 SAP30L C5orf34 HCFC1 TM7SF2 ANXA5 ANGPT1 EMC1 CLIP2 ARHGAP42 TIMELESS RPGRIP1L AEN A4GALT DNAJC19 ZFX KEAP1 CCDC69 DBI SYNC ELK3 POLR2K SUPT7L MINK1 LPIN1 ELF1 VGF SMOX TCF7L1 DDAH2 ZNRF2 PBX3 LRRC40
Column: NIHMS1877580-supplement-2.xlsx-ECqqBS6_AstrvsECqqBS0_Astr-GENE
Caption: vascular function, cancers, and components of the extracellular matrix (full results are reported in **Table S2**)

Genes (337): ECE1 SAMD4A MFHAS1 GIGYF2 MAP2K3 TAF8 ZNF540 RAB9A SLC25A26 RPL15 NEK10 UHRF1 SPP1 VASP RGMA RAB13 RNF130 ZNF143 ILK SMAD4 MAP3K13 BMPR1A FMNL2 FAM162A RPGRIP1L UBE2V2 PIK3R5 POLR2K TBC1D1 TLR5 TM7SF2 LETMD1 SMC1A BBS9 RELL1 NDUFA5 ATR TBC1D9B VGLL4 MAN2B1 DHRS11 RUFY1 CASC3 NUBP1 PADI2 SLC4A2 NIT1 XRN2 FLII MAML2 TCERG1 PSPC1 TBP SPG21 LIAS ANGPT2 TNC PLEKHM1 STAG2 CCDC97 NWD1 CPQ RUFY2 KRCC1 FARSB MATCAP1 CEP41 KCNF1 MRPS9 TMX1 DENND2A PLEKHA4 ARL6IP6 CXCR4 MTF1 ZNF706 DSE UBTD2 ST6GALNAC3 MXI1 ZNFX1 ZNF438 STAT3 ZNF646 SPIRE1 RBM38 TM2D1 NHP2 TRIM13 CD58 IMMP2L PATL1 ZRANB3 IQCK VGF ITFG1 PLXDC2 ZNF169 SEC22A SLC7A8 CEP83 ZNF792 PRKD3 GABPB1 DMXL2 RALBP1 CASP6 NFIA TRIM5 SEC14L1 AIG1 RHOQ PDCD6 CCDC149 GSS VIM MSR1 CTR9 CHCHD6 STAG1 PLXNB2 LARP7 COX18 PMS1 FANCC R3HDM2 EGR3 MT2A TASP1 ZNF652 HMBOX1 IRAK1 EGR4 IFT25 TSR2 HDAC9 KMO SMIM10L2A HVCN1 KLF3 MYBPC1 DBI NRSN2 ORC3 NFKB1 NIPSNAP1 RAB29 DNAJC19 DNAJC1 MRPS25 ANO6 EMD BPHL SGPL1 PAAF1 WWC3 LCAT PLXNB1 AKAP19 KHDRBS1 PLEC TEAD2 NUP98 CYB561A3 DRAM1 VMA21 CHPT1 DUSP6 NIPAL2 VEZT ARF5 SPRED3 PLCB3 HECTD2 ARSG LRRC8B RAB32 ZNRD2 ASXL2 MMP14 FHIP1B CTDSP2 SOAT1 RNF170 TIMM17B EMILIN1 SLC39A11 PDE4DIP CARD6 ARHGEF40 TMED5 S100A4 COPS7A TREM2 SMIM10L2B TIMELESS RHBDF1 GOLT1B INTS12 BBOF1 AMN1 SGK1 SWAP70 RABGEF1 TRIM56 TATDN3 KIF13B PGCKA1 METTL16 PPM1D EGLN1 ADAM12 ZNF138 HNRNPF PPIP5K2 ATP11C ITGB1 CSK ZDHHC23 PLCE1 POLG PBX3 PRR13 ANLN PDE5A POLA1 IRAK2 PPP1R2 BRWD1 TFDP2 GPHN CNOT12 PDHX MTMR3 RAF1 INPPL1 ZNF592 SASH1 SYNC ARHGEF10L SRRT QDPR RNF216 MITF ABTB2 EZR FNDC3B RAB3IL1 CMSS1 SPCS1 MINK1 CRK CLEC5A RBM17 PNRC1 ADGRA1 PDPN SETD2 UIMC1 PDGFRB ASXL1 CD44 RASSF8 GPS2 SRSF4 SCAMP2 IAH1 PRCP KLHL6 CHUK DHX32 SNX7 EP300 CHLSN SIPA1 HDIP1 SSBP1 CSRP1 TGFBR2 ELF1 SIGLEC1 PARD3B CPM SLC4A11 MICU3 TGFBI PLCG1 G3BP1 TLN1 NCOA1 CHCHD7 SH3PXD2B KRABD5 TBL1X ST6GAL2 WFS1 PRKX CSTF3 LAMC1 DLC1 KLHL35 CREBL2 B3GALNT1 LSM5 GRIK1 MID1IP1 GYPC TAB2 FBXL7 LDLRAD3 TAMALIN LRRC73 ZBTB40 UPP1 CLN8 TFEB DUSP4 BEX4 ADAM11 OCIAD1 ZSCAN1 PPP1CC ISYNA1 DTNA ZNRF2 TBC1D5 LRP2BP PLPP1 DEK NAV3 ST3GAL3 BCL9L ADGRG1 BMP2K MEIS3 WSCD1 DRG1
Column: NIHMS1877580-supplement-2.xlsx-ECqqBS6_MicrvsECqqBS0_Micr-Unnamed_0
Caption: vascular function, cancers, and components of the extracellular matrix (full results are reported in **Table S2**)

Genes (554): TRANK1 ANLN AGPAT1 CREBL2 WWTR1 DNAJC19 C2CD5 LYRM7 FARSB ZNF169 PRR13 WEE1 MSRB3 LDLRAD3 TM2D1 VASP SALL2 TMX1 NFKB1 SMIM10L2B CIC ORC3 FANCC ARK2C MITF RASL12 PDHX GNA12 AP4B1 CYB561A3 MOCS1 PDE4DIP PPP1CC PLCE1 CHPT1 KLF3 ADAMTS2 KRCC1 SLC25A26 EP300 IRAK2 ST3GAL3 CSTF3 UBLCP1 ZNF609 ANKS1B SLC39A11 ADRA1A ICA1L ST6GALNAC3 RHBDF1 ARHGAP42 TGFBI SPIRE1 CREBBP SPRED3 ITGB5 HVCN1 CES4A UHRF1 SLC38A2 SST ZSCAN2 AMN1 PGCKA1 RALBP1 SMIM10L2A CD58 ATF7IP2 ASXL2 SVOP PTPN13 STAG1 CAPN2 KCTD13 PLCG1 NEDD4 CMTM3 RBM24 NIPSNAP1 KLHL35 ERLEC1 LRP2BP DNAJC24 PNRC1 PLXDC2 UNC79 MATCAP1 SLC22A23 FOXN3 LRATD2 SOAT1 CPM MARCHF3 SUN2 GIGYF2 LIN7B OCIAD1 TGFB1 SKI ARHGEF40 ZSCAN1 CHUK USP47 KLHDC9 TMEM223 PLEC MRPS9 CHST6 GOLT1B DBI ITGA11 BMF PPP4R3A SGCE NAV3 GPRASP1 TGFBR2 RAF1 SMIM17 TFDP2 GDAP1 SEC14L1 CNKSR3 WSCD1 MTMR3 QDPR SNX7 CALD1 TLR5 HDAC9 MAP7D3 ATR GSTA4 PATL1 FMNL2 ODF2L NRSN1 NIT1 BBS9 GABPB1 PPP1R2 RAB29 TMSB4X TBC1D1 GPER1 FBXO2 CEP83 FAM174A MAP1LC3A SGK1 NDUFA10 RRAD CEP104 TRPC1 SPCS1 NFIA AKAP19 SUPT6H SMAD4 HSPA2 NUDT2 ASXL1 ITGA10 DPY19L2 POLR2K TCEAL4 HPRT1 NUPR1 EGLN1 PLXNB2 LTBP1 ENAH NUDT21 LIAS PLEKHA4 MEIS3 ADAM11 CD44 VEZT LPP ZNF138 UIMC1 NHP2 ARV1 SLC25A30 GRIK1 NPNT AIG1 COX18 APLNR MTF1 ME3 NDUFA5 VMA21 MAML2 TAMALIN ZBTB40 BBOF1 DUSP16 ZRANB3 DNAJC1 EML6 HSPB7 CBX5 PFN2 DUSP6 GPR3 RGMA IQCK TATDN3 CHP1 SLC6A12 MAN2B1 MECR PML ACTR6 CACNA2D1 PLPPR4 MARCHF8 ZNFX1 A2ML1 SRRT CLEC5A TSPAN7 NUBP1 SMYD5 CPQ RANBP3L TRIM56 CENPO CXXC1 ICA1 DENND2A TMEM184B PREX1 ZNF618 RNFT2 SAP30L ZC3H18 FBXL7 RAB40A GSPT1 SAMD4A SPATA2L RUFY1 MAP3K12 DENND11 C5orf22 LPIN1 SSC5D RASSF8 KTN1 DZANK1 NEK10 RAB9A DDIT4L DYNC2LI1 UBE2V2 ITPKB PRKG1 SYTL4 ECE1 SLC26A4 SLC6A9 ANKRD42 ANGPT2 IAH1 TCF7L1 SSBP1 CARD6 RNF170 OLFM3 PFDN2 SRSF4 COPS7A DDHD1 TAF8 ORC6 ROBO2 ZFHX3 UBAP1 SLC25A40 GARNL3 TASP1 ANGPT1 BRWD1 NUP98 MID1IP1 SORCS3 CD99 PLXNB1 MFHAS1 SASH1 PLXNC1 MRPS25 HACE1 VWC2 PDE5A ZNF529 AGBL1 TRAPPC6A NRSN2 TAF1D ZNF540 CHD4 PLPP1 N4BP2L1 ZFX ZFP36L2 PHEX DUSP4 VEZF1 CLIP2 TRIM13 UNC13C VRK1 LRRC40 GPR108 PORCN HIGD1B NFATC4 PIK3R5 POGK KIF1B ILK TEAD2 TAB2 ZSCAN21 STAG2 MTMR10 SGPL1 GFAP CFAP221 ARMC3 ARL6IP6 PAAF1 PPM1D FKTN DENND2B BMPR1A UPP1 ADAM12 RPL15 GPC4 PBX3 ANKHD1-EIF4EBP3 R3HDM2 INTS12 SNX33 GRTP1 SEPTIN8 MAP2K3 ZNRD2 FFAR4 ZNF652 DTNA CAPRIN2 SETD1A SPG21 RCC2 DOCK6 ARHGEF6 NDUFV1 BACE2 DRG1 NFS1 WDR54 STAT3 EMC4 ETV4 SIDT1 GPHN PMS1 FLII IFT25 HNRNPF PPIP5K2 GTPBP10 RAB32 ACTR10 KLF7 BRD10 CENPB C1orf50 SEC22A SUPT7L ZNRF2 ADCYAP1 DHRS11 RNF130 POLA1 ITGA5 LARP7 AZIN2 ACADSB GPS2 DSE DHX32 FAT1 ADGRA1 DMXL2 LSM5 SMC1A RPGRIP1L TBC1D5 YPEL4 HMBOX1 ZNF706 CD151 HBP1 EGF EGR3 PGAP1 BDNF CHCHD7 SAMD14 PADI2 VGF DRAM1 PRMT2IP MTCL2 SCOC TRIM47 AEN FURIN ADAT2 BMP2K MSH2 RUFY2 NCOA1 MICOS13 NAP1L5 A4GALT TNC ABTB2 VAV3 CCS KCNF1 LRRC7 CRB2 IPO8 DEK SETD2 SH3PXD2B SLC25A16 ANO6 CNOT12 CDK18 ZNF621 RANBP1 ABCA5 TBP TM7SF2 FREM2 RNF216 KMO BCL9L YES1 MYOF WBP1L CTR9 XRN2 MICU3 SEZ6 NIPAL2 GPALPP1 UBTD2 SLC44A5 B3GALNT1 FKBP3 GNG4 KCNE4 STXBP6 ADAM33 INPPL1 KCNJ10 IMMP2L ISYNA1 MAP3K13 PNPLA6 NWD1 PLOD2 FNDC3B KIF9 WFS1 ITGB1 JADE3 EXOSC7 RBM17 ZNF215 TMED5 PRCP CCL2 CYP4X1 DNAJC18 BPHL CRKL DDX25 ATP11C NDUFB5 ABCC4 ARSG CMSS1 PIRT CSK CNOT6 SPP1 PCDH18 MYBPC1 METTL16 MPV17 MT2A SYNC ZNF438 KIF13B FBXO16 EMD GSS LRTM2 ZNF789 EMC9 GRIK2 CDH9 KCTD21 COBL RNF40 MINK1 RAB13 VGLL4 TMEM67 CASP6 PCYT1A HEBP2 PSPC1 AP1S1 MAPK4 BEX4 ALDH5A1 COG1 IGFBP5 C18orf32 SERTAD1 ELK3 DLC1 PGF NDE1 EGR4 CXCR4 BARD1 LTBP2 GEM SIGLEC1 PRKD3
Column: NIHMS1877580-supplement-2.xlsx-ECqqBS6_InhNvsECqqBS0_InhN-Unnamed_0
Caption: vascular function, cancers, and components of the extracellular matrix (full results are reported in **Table S2**)

Genes (541): ATF7IP2 ITPKB RAB9A ARMC3 CASP6 UIMC1 GSPT1 DRAM1 PLPPR4 CYB561A3 RASSF8 WDR1 POGK ST6GALNAC3 MECR NPNT MT2A TSPAN7 TFDP2 CPQ N4BP2L1 DMXL2 OCIAD1 LAMC1 FAM162A CASC3 KEAP1 CACNA2D1 COX18 SP1 UBTD2 TRIM56 LYRM7 TMEM184B VSTM4 HMG20B FMO2 ABCC12 GPR108 KIF9 CHD4 ARHGEF6 PREX1 NHP2 VIM PRKX PRKCI PLXDC2 FBXO16 VEZT PNRC1 EML6 PADI2 PDZD11 RUFY1 SSBP1 IFT140 CCS MARCHF3 LIN7B SASH1 CCL2 MPV17 PCDHGA1 RGMA DTNA ASXL2 MDGA1 TK2 FOXN3 EID2B ACTR6 EP300 TAPT1 ENAH VWC2 EMC4 IAH1 ABCA5 B9D1 CD44 UBAP1 GFAP GEM PMS1 IMMP2L RAB13 TMED5 POLD1 ADRA1A HDAC9 ENDOV LDLRAD3 ADCY8 SORCS3 GARNL3 CTR9 SLC6A9 ANGPT2 ELK3 VGLL4 PLCE1 WSCD1 TSR2 NEDD4 PLEKHA4 VAV3 SLC25A18 ZNF138 GPS2 HS6ST2 TBC1D5 ZNF169 PRELP AKAP19 SYTL4 SLX4 FARSB LIX1L ABCC4 UBE2V2 DDX23 BEX2 KRABD5 PFKFB3 INTS12 RANBP3L EIF3K WDR6 AP4B1 ZNRF2 NFKB1 GYPC MTCL2 EGR4 TNC CTCF MID1IP1 PBX3 SYNC MICU3 PDE5A SGK1 RUSF1 TFIP11 SGPL1 PLOD2 STXBP5L PPEF1 TRIM47 CCDC149 DSE KRCC1 RALBP1 BRD10 PDHX MAML2 ITGA10 PPDPF ZNF706 STAG1 FANCC BMP2K MITF ATR C18orf32 GOLM1 UHRF1 LSM5 FHIP1B RAB32 ODF2L GPALPP1 TRIM9 BBOF1 HACE1 DEK PRKD3 TMEM223 GPHN ROBO2 AIG1 CAPN2 SLC6A12 POLR2K SDHAF4 TAF8 GJA1 MSR1 SPCS1 BMPR1A CD99 TM7SF2 DENND11 SUB1 SFT2D2 PRKG1 CEP41 ARHGAP42 PIK3R5 WBP1L DNAJC24 TAB2 CSTF3 NFATC2 SLC25A26 FREM2 LCAT ZNF592 DHX32 ZNF789 CRK EXOSC7 LTBP1 SLC39A11 CHP1 BBS9 VRK1 EMC1 ICA1L SMIM10L2A MXI1 ZHX3 SALL2 DUSP16 RAB29 COBL TRIM45 DENND2B CPM ZNF875 STXBP6 FYN VMA21 SAMD4A CHLSN FMNL2 RAF1 BEX4 ARF5 MTMR3 TRIM13 GNA12 PDPN LRRC7 GTPBP10 ZBTB40 COL5A3 DOCK6 NFKBIA LTBP2 ANGPT1 RBM17 ASPHD1 DPYSL3 GSS ANO6 PFKP RNF130 SEPTIN8 CERS4 KLF3 B3GALNT1 RNF170 ZRANB3 GNG12 ZNF667 IPO8 NIPAL2 TAMALIN ARL6IP6 PAAF1 KIF1B R3HDM2 CHPT1 AMN1 SLC25A30 KHDRBS1 FNDC3B CREBL2 RUFY2 INPPL1 NDUFB5 CES4A LRRC8B LARP7 MRPS25 TBP PPP1R2 PDGFRB TCEAL4 ZNF540 QDPR KCNE4 LRRC40 DZANK1 NWD1 MFHAS1 FKBP3 CRB2 UNC13C CCDC160 ARV1 ASXL1 SRRT MEIS3 ICA1 XRN2 NRSN2 PLXNB2 ZCCHC14 AKR1C2 TARBP1 PARD3B NCR3LG1 HMBOX1 ZFHX3 GARIN5A GNG4 ARHGAP35 ANXA5 GIGYF2 YES1 CBX5 ACTR10 DDHD1 KTN1 ME3 GRIK2 ERLEC1 DRG1 DYNLT3 ZNF652 EZR ECE1 SETD2 FBXL7 GRTP1 ZNRD2 NEK10 BACE2 ST3GAL3 KIF13B MRPS9 FBXO2 PLPPR5 NDUFA5 MGAT2 PSMB2 PELI2 GLOD4 MYH9 TNS1 SOAT1 NAV3 TMX1 NIPSNAP1 N4BP1 C5orf22 PRCP UNC79 RPL15 SLC22A23 TBL1X FAM174A TMSB4X TGFB1 TCERG1 MINK1 RANBP1 PTPN21 MTSS2 HPRT1 MARCHF8 MAPRE1 SGCE SNX7 DCAF16 SPP1 PPIP5K2 STAG2 EGR3 PLCG1 CMSS1 HVCN1 DENND2A HDIP1 MYOF PGCKA1 GOLT1B COG1 RNF216 ADGRG1 PACSIN2 ARHGEF10L LPIN1 LIAS CEP104 DBI PRR13 ZC3H18 PAK4 RDH10 USP47 TASP1 RAB3IL1 ANKHD1-EIF4EBP3 ITFG1 C2CD5 SH3PXD2B SPRYD7 KANK2 CACFD1 LPP A2ML1 FURIN FOXRED1 PDE4DIP FAT1 GABPB1 ZNFX1 TUBG2 NIT1 ALKBH6 TM2D1 CD58 SWAP70 JADE3 PPP4R3A MYBPC1 VGF TRAPPC6A NUPR1 RELL1 MTF1 CENPO PLXNB1 GALNT10 SKP1 STAT3 DCAF12 PFN2 ADAM11 IRAK2 PPP1CC DNAJC19 UNC5B ITGB1 NFIA PLPP1 NRSN1 TGFBR2 PTPN13 IFT25 SSC5D TATDN3 MICOS13 ZNF438 TRANK1 RPGRIP1L MAN2B1 VAT1 PATL1 DNAJC1 RNFT2 EGLN1 AGBL1 NFIC IQCK ZSCAN2 TBC1D1 DYNC2LI1 POLA1 PURA FAM89A CGNL1 KCNF1 ZNF609 RHOQ KLF7 HBP1 TRIM5 WWTR1 PLCB3 SLC7A8 MTMR10 SUPT7L MSH2 METTL16 MAPK4 ADAM12 HAP1 RAPGEF1 ZNF334 CAB39L CALD1 GSTA4 ABTB2 GDAP1 ANLN PLEC PGAP1 DLC1 TRPC1 CAPRIN2 ETV4 ZNF143 HIGD1B MAP7D3 MAP3K13 WEE1 BARD1 SLC38A2 PLXNC1 VASP GRIK1 SMC1A ZNF529 TCF7L1 NCOA1 CHUK ORC3 NUBP1 DPY19L2 NEU3 NUP98 SLC44A5 CEP83 LRP2BP SEC14L1 SPIRE1 TMEM67 DLG5 GALNT11 FKTN NUDT2 CREBBP TBC1D9 ARSG ADAMTS2 HSPA2
Column: NIHMS1877580-supplement-2.xlsx-ECqqBS6_OPCvsECqqBS0_OPC-Unnamed_0
Caption: vascular function, cancers, and components of the extracellular matrix (full results are reported in **Table S2**)

Paper: PMC10039465 (part 1 of 2)
